Paper: PMC8932555
Gene lists read by software from the paper's tables and supplementary files (Rummagene). Names were converted to human gene symbols, whatever the organism studied; row order is not kept.

Column: pone.0264720.s003.xlsx-stromal_DEGs-up_expr-FBN1
Caption: LSS and HIS vs LIS were integrated to obtain the union of 1557 DEGs (**S2 Appendix**)  The list of the DEGs.(XLSX)  Click here for additional data file
Genes (915): SFRP1, PGM2L1, C1QTNF3, SERPINE1, PLA2G2A, CYP1B1, FOSL2, RUNX1T1, VIM, ANXA6, KIRREL1, MARCO, TRIM22, PCDH17, AMIGO2, ISLR, CSRP2, PPP1R18, SERPINA3, CLEC2B, PROS1, FPR1, SCRG1, BAG2, SDC2, FOXO1, ATXN1, POSTN, EMCN, CLIP4, TGFB2, C7, ITGA5, DIO2, OMD, ADIPOQ, UST, DCLK1, PLPP1, RUNX2, ID4, IKBIP, CSGALNACT2, FBLN1, MFAP4, MMP1, C3AR1, OLR1, KLF12, BNC2, ABI3BP, SERPINH1, PCDHB16, ULBP2, MMP3, NTM, FSTL1, TUSC3, MYADM, CRACD, SH3PXD2B, CCL13, TAGLN, PECAM1, TPSB2, CCDC80, TWSG1, IFI44, HACD4, THBS4, HHIP, TMEM255A, GUCY1A1, MEF2C, BICC1, TMEM45A, SGMS2, P2RY14, FABP4, FXYD6, TGM2, MAGEH1, PLPP4, NEXN, CD86, MOXD1, MFAP2, LOX, PCDH7, PRKG1, B3GALNT1, PLA1A, KCNMA1, RASSF4, TWIST1, ST6GALNAC5, SERPINF1, ZEB1, GPR34, RBP4, TMEM273, ELN, TIMP3, SH3BP5, FAM171B, WWTR1, CD200, PLEKHO1, MMP13, ATP10A, ADGRL2, PHLDB2, CD93, GLIS3, C1R, CLIC2, SELENOM, LOXL1, H1-2, RCN3, ELL2, PXDN, PLAUR, TIE1, SCN7A, AXL, MRAS, SGK1, SPART, HEG1, CD55, SNX18, GNB4, TPM2, RTL8C, SYNM, MPDZ, BASP1, FRY, MAP1B, CTHRC1, EPB41L3, HIP1, CYTIP, FAP, COL8A1, CRIP1, IGFBP3, C3orf80, HLA-DPA1, ABCA1, HSD11B1, FCGR2B, CERCAM, GPR65, ACKR1, IGFBP1, S1PR3, COL18A1, CALCRL, C1QB, ASPN, TREM1, CDC42EP3, ARL4C, KCTD15, CD248, ELK3, LAYN, CHST11, PLXDC2, ANKRD6, GJC1, DENND5A, SPON1, FPR3, CTSL, PTPRM, CILP, HCAR3, MYOF, CHSY1, ECRG4, IDS, SCPEP1, TSPAN4, P2RX7, IRAK2, IGFBP5, DACT1, COL6A1, IRAG1, TRIB2, HTRA3, TRIM6, UBE2QL1, RASA3, COL11A1, CCL2, CD59, LMCD1, MRGPRF, CYGB, PALLD, NT5E, ANTXR1, CTSK, SPP1, IFIT1, CMTM3, DLC1, HSPG2, GFPT2, MMP19, SRPX, SLFN11, PDZRN4, GPNMB, LPL, EVI2B, TMEM158, MICU3, PBX3, COL6A3, SERPINB5, SGCE, APBB1IP, FMOD, MMP2, EDIL3, CMPK2, C5orf46, MLLT11, FOXC2, CPQ, FZD7, PRXL2C, OLFML1, LDB2, CTSE, PLAT, SYNE1, C3, COL5A2, ADH1B, VCAN, ZBTB4, HSD17B6, KANK2, WASF3, PGM5, PDGFRA, FKBP7, AHNAK2, PCSK5, ACKR3, GBP3, CDH11, CHN1, EMP1, BEX4, CDK14, C14orf132, HTRA1, SCEL, SGTB, DIXDC1, MMP7, CLEC11A, SLC2A3, AKT3, EPB41L4A, DOCK4, IGFBP6, LTBP3, VCL, DPYSL3, PDE4B, ZNF331, MRC1, EVI2A, HMCN1, PLPP3, PDZRN3, ITPR1, ITGA11, TRPC1, EOGT, EVL, SPOCK1, GPR137B, LAPTM5, SLC66A3, CFH, ACSL1, C11orf96, S100A13, SCG2, MGP, LPAR1, FOXC1, CAPG, SMIM3, TUBB2A, NID2, CXCR4, MLF1, MYH11, TFPI, MAP9, REEP3, CFD, SMARCA1, TGFBR1, MAFB, GULP1, MAOB, NRP1, KCNE4, RSPO3, TNC, GLIPR1, TPST1, SLC2A10, ZCCHC24, MT1E, THBD, POGLUT2, CYBRD1, RASGRP3, ADAM12, TLE4, ARMCX1, TFEC, ACTA2, BNIP3, F2R, GPC6, MAML2, HLA-DRA, TCEAL3, DNAJB4, CHI3L1, DOK5, IGFBP4, LAMB2, CPA3, TSHZ3, TYROBP, ADAMTS5, MYCT1, VCAM1, GEM, SLC31A2, FAM114A1, PDE1A, FGFR1, CCN2, DCHS1, PLAU, GASK1B, COL1A2, PDLIM7, MMP11, SLC24A3, PLAAT3, DUSP4, C5AR1, ZNF521, FLNA, MMP9, METRNL, PMP22, NPY1R, SFRP4, LTBP2, LATS2, CSF2RB, LAMA4, IFI16, SPARC, SLIT2, RCAN1, CHST3, TPSAB1, YPEL3, LRRC32, AQP1, GOLGA8A, SLC38A6, PCOLCE, ACTG2, RNF144A, CD53, SAMD9, ADA2, ITPRIP, PLPPR4, EFEMP2, RBPMS, SOX7, VIP, EMILIN1, CAV1, RARRES2, CHSY3, ANPEP, FLI1, FYN, HDGFL3, SRGN, DKK3, RASSF8, S100A8, HAVCR2, ANOS1, PDGFRL, FAM13C, COL5A1, SDR16C5, TNFSF13B, IFIT3, WIPF1, AKR1B1, PEG3, CAV2, EGR3, EMP3, SH3PXD2A, FGL2, HOOK3, DDIT4, DST, KLF2, SULF1, RCAN2, SACS, GAS1, CD109, CD84, OSBPL1A, HOXC6, MAMDC2, TNFSF4, CLIC4, ISM1, INHBA, LMO2, COMP, MEIS2, IRS1, WBP1L, EPHA3, CSRP1, JAM2, PDGFC, GJB2, HOPX, BHLHE40, FBXO32, KLK10, THBS1, CHL1, MAF, COL4A2, RORA, ADGRL4, CRIP2, JAM3, MAP7D1, LOXL2, UCHL1, C1orf54, RFLNB, MNDA, TCF21, PLK2, PTPN14, CACNA2D1, MS4A6A, TSC22D3, PMEPA1, DPT, FN1, CSF1R, CHRDL1, COL14A1, SPHK1, CHST15, PAM, PKD2, RDX, ITGBL1, BGN, ALDH1A3, ZEB2, CALB1, DBN1, DNAAF9, CPEB4, LMOD1, AQP9, QKI, LRRC15, NR3C1, MCEMP1, KLHL5, MT1G, AEBP1, PPP1R14A, EDN3, MX2, CCN1, MCTP1, MMRN1, VEGFC, VWF, PLN, RAB8B, JAZF1, HLA-DPB1, ENO2, IL6ST, MEIS1, PTGIS, ISG15, FCGR3B, HOXB2, PHTF2, ZSCAN18, SAMSN1, TGFB1I1, SYNPO2, CCN4, NRK, CYBB, MRC2, CFL2, NCF2, LAIR1, NOTCH3, FCER1G, ARMCX2, THY1, KCTD12, KANK4, PLSCR4, FERMT2, ENPP2, SERPING1, GPRASP1, HSPB1, HTR2B, KIF26B, ITGB2, SFRP2, ST3GAL6, IGDCC4, TREM2, FCGR2C, PXDC1, LGALS1, RARRES1, CREM, PRDM1, CCL8, NREP, SLC16A4, NNMT, SUGCT, ALOX5, MT2A, DDR2, TCF4, UPP1, CCDC88A, HCK, RSAD2, DAPK1, A2M, TM6SF1, MSN, ANXA5, ADAMTS2, APOD, TNS1, CDH5, OLFML3, FBLN2, IFI44L, PALMD, SLAMF8, LBH, ANXA1, TPBG, DACT3, BCL2A1, LAMP5, CPVL, CLU, CALHM2, CLEC5A, TMTC1, AMOTL1, TMEM119, FHL1, LIX1L, GALNT15, AOC3, FILIP1L, RBMS1, CYTH3, IGFL2, MT1X, GREM1, IL1R1, POFUT4, FGD6, SPARCL1, ZNF423, FSCN1, TFPI2, SNAI2, DHRS9, TUBA1A, HOXA5, FZD1, PIK3AP1, COL3A1, DPYD, OLFML2B, AKAP12, GPX7, PDPN, ENTPD1, CLMP, PDLIM2, PNMA8A, RBM24, CLEC7A, FCGR2A, HECTD2, TGFB3, PLXND1, NPHP3, JCAD, COLEC12, DES, CRYAB, MAGI2, COL10A1, SSPN, RAB23, EPYC, BHLHE41, MATN3, APOE, DCN, TSPYL5, TIMP2, KATNAL1, TMEM100, SHISA2, GSDME, GPX8, ADGRA2, LUM, CLEC4E, CFI, GUCY1B1, CD69, ITGAV, HS3ST3A1, MEOX2, DUSP5, FKBP14, CYS1, LY96, SGCD, FEZ1, GADD45B, AHNAK, NDN, COL6A2, GIMAP4, PPP1R3C, EML1, ITGA1, HCLS1, THBS2, RAB31, LAMC1, GOLGA8N, FGF7, NOX4, SAMD4A, MT1F, STC1, MICB, EGR2, PEA15, TGFB1, RIT1, IL10RA, SLC7A7, KLC1, COL4A1, PDLIM3, ADAMTS1, CPNE8, SLC14A1, SYNDIG1, GPX3, RAI2, AIF1, LIMCH1, BMPR1B, RGS1, BNIP2, XYLT1, EFEMP1, ZFPM2, CAP2, SULF2, TUBB6, GNG11, ANGPTL2, CCR1, CEP15, FNDC1, TSPAN2, CLDN23, SCARF2, NPR3, CD36, MX1, DOCK10, CRISPLD1, SPAG16, MFAP5, HSPB8, TRPS1, CAVIN1, SLC1A3, PRRX1, ABCA8, C1S, PNMA2, TLR8, GSN, OSTM1, PNMA1, DEPP1, HYCC1, FAM20C, THEMIS2, IL1RN, ANTXR2, CNRIP1, SELENOP, TNFAIP6, LAT2, MYLK, MAB21L2, OSMR, S100A4, P3H1, ZNF304, TMEM47, BST2, TIMP1, EVA1C, PRICKLE2, ITGAM, CD163, LXN, SCG5, MPEG1, SYNC, SRGAP2C, PRKCH, TCEAL7, RERG, BCHE, MXRA7, CCL18, PCDHB14, CNTN4, CAVIN3, ADIRF, MXRA8, ADCY7, ZBTB20, SLC20A1, ACP5, FGD5, MN1, GPC1, ATP2B4, MT1HL1, CAMSAP2, TYRP1, CHGB, LRCH2, PTX3, MYH10, STON1, VGLL3, DSE, BOC, RAMP1, SYNPO, GJA1, TLR1, ADAMTS12, SOCS3, PLXNC1, GIMAP8, DCBLD2, TTC7B, F13A1, PRICKLE1, COL16A1, APOC1, RFTN1, ADGRF5, IFIT2, STEAP4, CALD1, DPYSL2, NUAK1, AGTR1, GPM6B, NAP1L3, FIBIN, MXRA5, LTBP1, DUSP1, ETS1, GLIS2, GNG2, RELL1, TBC1D9, MYL9, RGCC, CRISPLD2, OGN, LRRC17, MPRIP, C1QA, MYO5A, BCL6, STOM, PLA2G7, UBE2E2, NID1, CPE, FBLN5, ZNF532, COL15A1, EDNRA, LHFPL6, GIMAP6, MSR1, MINDY2, MDFIC, AKAP13, NIBAN1, MT1H, VSIG4, RAI14, GNAI1, MS4A7, MT1M, FKBP1B, ROBO1, ECM2, KLF9, RASSF2, SLC43A3, DKK2, ARHGAP29, ERRFI1, ALOX5AP, COL12A1, RGS2, MITF, RCBTB2, GPR183, DOCK8, C16orf54, CLC, PDGFRB, C1orf162, GLT8D2, CSGALNACT1, TMCC3, CDKN2B, GXYLT2, BCAT1, FRMD6, SIRPA, LAMA2, FBXL7, PRKD1, GLIPR2, COX7A1, PTPRC, CNN1, CD14, TBCEL, C1QC, PER3, PPP1R12B, XAF1

Column: pone.0264720.s003.xlsx-stromal_DEGs-down_expr-ANKEF1
Caption: LSS and HIS vs LIS were integrated to obtain the union of 1557 DEGs (**S2 Appendix**)  The list of the DEGs.(XLSX)  Click here for additional data file
Genes (109): MYC, SPINK1, CENPU, DDC, MCM8, CDX2, EPHB2, CFTR, AZGP1, GINS1, SLC39A8, PRLR, DHFR, FAM169A, BIRC5, NOX1, MYB, NEBL, MYRIP, PANK1, ASCL2, AXIN2, HOOK1, CDHR1, SLC12A2, C1orf53, COPG2, FERMT1, TOX3, ALDH5A1, GNPNAT1, GINS2, HMMR, GPR160, MND1, PPM1H, GLCE, GRHL2, PAICS, LRP4, MAD2L1, GIPC2, LCN2, TP53, WDR72, TRIP13, CYP4X1, TRIM2, PIR, CASP1, ZNRF3, SELENBP1, AURKA, RRM2, UGT8, CFAP263, MATR3, TOP2A, GMDS, SPC25, PROX1, SLC11A2, WDR77, CCL20, NOS2, GPSM2, PLCB4, PDZK1IP1, GPX2, RNF43, RALGAPA2, DACH1, L1TD1, DEFA5, FGGY, GPT2, CRACR2A, NFE2L3, GALNT3, DUOX2, FAR2, TMEM97, SYBU, CDK1, CTTNBP2, LRATD1, DEFA6, HES6, CDCA7, DEPDC1B, NAT2, AGMAT, ALYREF, RUBCNL, E2F8, ARSL, ETV4, CDC6, WDR4, GGH, REPS2, GUCY2C, KCNE3, TSPAN6, CENPH, ACSL6, NR1I2, ELAPOR1, PUS7

Column: pone.0264720.s003.xlsx-immune_DEGs-up_expr-LRRC2
Caption: LSS and HIS vs LIS were integrated to obtain the union of 1557 DEGs (**S2 Appendix**)  The list of the DEGs.(XLSX)  Click here for additional data file
Genes (341): QPCT, WFS1, HES6, KRT23, CLGN, PDK3, DEPDC7, RALY, GPR15LG, SEMA5A, FAH, PRLR, SYBU, KIF15, ATP10B, AIFM3, MACROD1, DUS4L, INO80D, OTULINL, TOP1MT, NEBL, RNF43, CDCA7, TPX2, APMAP, SELENBP1, NOL4L, SCD, EPB41L5, AZGP1, MAP7D2, FNBP1L, VAPB, SLC52A3, PLEKHB1, PPP1R14C, LAPTM4B, DUSP18, PSPH, TMEM8B, ZNF462, SMAD9, IGF2BP2, ZNF573, PLCB1, ACVR1B, YAE1, ETV4, ZNF704, EPB41L4B, AOC1, HAUS6, ANO9, PUS7, SLC44A3, PROX1, AK4, PMEPA1, FOXA2, HPDL, CEL, CAPS2, GPR143, TMEM9, ARID3A, LNX2, BMP7, SCAP, CXADR, NKD2, VAV3, MLF1, RNF128, MYO10, HILPDA, ABHD12, TCF7, PLEKHG4, WDR77, WNT11, DNAJC6, FGFR4, FGGY, CDHR1, MACC1, ASCL2, HMGCS2, LARGE2, POFUT1, VIL1, TOMM34, HSPH1, PRKDC, COBLL1, AURKA, ADNP, NR1I2, KBTBD7, ZNF514, ARFGEF2, AUTS2, NFE2L3, QPRT, CAB39L, IRAK1BP1, RASSF10, CKMT2, GALNT6, TTPAL, PSMA7, TMEM170B, CTSV, MIMS2, HSDL2, EPHB2, HNF4A, TMEM97, DDC, MUC20, SLC39A4, MEST, HUNK, FERMT1, TMEM150C, TCFL5, SEMA3C, FAM3D, SHANK2, TRMT6, PPP2R2C, TMTC4, ANKEF1, COMMD7, WDR35, RBCK1, MKKS, SLC5A6, GINS1, PTPRF, PCMTD2, CHN2, RABL6, DPEP1, PRELID3B, LRP4, CDX2, CFTR, CDH17, ARSL, SNORC, REN, FREM2, CD24, TSPAN6, LRATD1, CDH1, PRR15, PRKCI, NOX1, MYRIP, PM20D2, CEACAM5, STK31, ATP9A, GUCY2C, SMPX, SLX4IP, ABAT, IL20RA, MEP1A, CUL4A, PATJ, SYT7, NEK5, PAN3, TASP1, FBXO21, NELFCD, PTCH1, PANK1, AGBL5, CLDN15, ROCK2, TLCD1, SHROOM4, APCDD1, GRM8, ADGRG1, COL9A3, KCNN4, JADE3, KBTBD6, KLHL23, RLN2, UBE2C, SCAI, NRN1, CAMK2N1, LRP11, FITM2, RCN1, NKD1, RFC3, ELAVL2, KHDRBS3, FAM217B, AGMAT, PPP1R14D, PRKAR2A, ZNRF3, NEK3, SESN1, ESF1, IL17RD, CADPS, CEMIP, SNTB1, SLC25A33, ACOT8, AVL9, CLDN1, ERGIC3, SLC2A1, TP53RK, KIZ, TMEM209, COPG2, SYNE4, DGAT2, CRLS1, HLTF, ENPP3, IL22RA1, MCM8, SLC3A1, SRPK1, RUBCNL, TRIB3, RALGAPB, MATR3, GTF2IRD1, SANBR, ZMYND8, MYC, SDHAF4, SLC2A12, AP1S1, GGH, ZDHHC9, CHMP4B, ACSF2, C8orf33, PRSS8, PRMT3, CTTNBP2, NANP, TFCP2L1, TTI1, PKDCC, TRIM2, PLAGL2, LZTS3, FABP6, BCL11A, GLCE, WNK4, GPALPP1, RPIA, PITX2, DSN1, TAF4, SERINC5, RNLS, H2AJ, MUC3B, AXIN2, PABPC1L, TRABD2A, DACH1, GATAD1, RAB22A, MYB, GNL3L, PFDN4, RBL1, PRXL2A, LRIF1, PIGU, SPIRE2, GPSM2, CPNE1, A1CF, FANCF, PIGT, CFAP263, TOP2A, SOWAHA, IFT74, RAE1, PRAP1, KCNQ1, DNAH14, REPS2, GIPC2, EFNA4, CLDN3, GPR160, AHCY, PPP1R3D, RRBP1, LY75, IYD, HENMT1, ZNF703, GAS2, PPARG, FABP1, ID1, VANGL2, RAB40B, PLCB4, NMNAT3, CTPS2, SLC11A2, PROSER1, LRRC34, SH3YL1, PGAP1, STRBP, EPDR1, ENTPD6, IGFBP2, ESRP1, PPM1H, ACSL6, PFKFB2, CEP68, GTF3A, FAM3B, CASK

Column: pone.0264720.s003.xlsx-immune_DEGs-down_expr-LCP2
Caption: LSS and HIS vs LIS were integrated to obtain the union of 1557 DEGs (**S2 Appendix**)  The list of the DEGs.(XLSX)  Click here for additional data file
Genes (454): COL6A2, IL6, ST3GAL6, GPR65, TGFB1, HCK, MMRN1, CCDC88A, CCL19, GBP4, TLR2, GMFG, CD163, NLRC3, CHGB, PTPN22, ADH1B, ALOX5AP, DSE, PLCL2, SCG2, DOK3, ANTXR2, SLC43A3, EPB41L3, MNDA, RGS1, NR3C1, JAK2, SLFN11, GNG2, ACKR4, CLC, ISG20, HPSE, IFIT2, SELL, CPVL, MT1H, C3, LAT2, FAS, NCKAP1L, RNASE6, CTSK, CYBB, LST1, RFTN1, ASPHD2, SLAMF8, CD1D, CARD16, PLAU, FOXD1, EMP3, TNFAIP2, MS4A7, MT1F, PRKCB, TLR1, GIMAP7, VCAM1, HCLS1, NNMT, SLAMF7, ADA2, PLA2G2A, MT1G, PDE4B, MXD1, MYO5A, P2RY13, OGFRL1, ADAMTS2, RASSF5, CD2, HOXC6, RIGI, FCGR2A, KLRD1, SLC7A7, ANXA5, SECTM1, KCTD9, HLA-DPA1, PLEK, LYSMD2, RGS2, GCNT3, AKR1B1, ARHGAP29, JAZF1, MCUB, APBB1IP, SELE, PTPN7, CD14, FGD6, IFIT3, PFKP, KLRB1, SLC2A3, CFH, GIMAP8, GIMAP4, GGTA1, EVL, STEAP4, SERPINA1, PLXNC1, CD8A, TYROBP, BEX4, OAS2, AKAP12, DPYD, PMP22, CXCL13, CXCL5, TMEM273, PFKFB3, RHOH, FLI1, PTAFR, CCL13, CCL5, COLEC12, FBXL16, CXCL9, RSPO3, INSM1, MT2A, CD53, LCP1, PDE4D, FYB1, RASSF2, CAVIN3, HLA-DPB1, TYMP, MCTP1, SOAT1, RGS10, HCST, IL1R1, MT1X, GPNMB, OSR2, MMP1, MMP3, CXCL1, CXCL10, APOC1, RAC2, GPX8, JCHAIN, GBP2, ITM2A, SASH3, ETS1, G0S2, GSN, ITGB2, BASP1, AIF1, SOCS3, DUSP5, IRX2, EGR2, DOCK8, C1QC, CD36, RASGRP3, P2RY14, APOBEC3G, RAB27A, FCER1G, CITED2, CALHM6, GPR171, CHST15, MT1E, CHL1, GBP1, PTPRC, CTSL, GZMA, DOCK4, SERPINB9, NLRC5, TNFAIP3, TRAF3IP3, C5AR1, SFMBT2, SERPING1, SRGN, CD86, CD109, PECAM1, CYSLTR1, P2RX7, VSIG4, TPSAB1, GPR183, RSAD2, TRIM69, MAF, LGALS1, ICAM1, CSF2RB, CD3D, DOCK2, AXL, LAIR1, CD84, C1orf162, PLAUR, DAPK1, ZNF331, MT1HL1, SYNE1, NAIP, GLIPR1, FGL2, HLA-DQA1, CXCL8, PIK3AP1, OSMR, CSGALNACT2, CD74, ARHGEF6, SERPINF1, CCR7, ANGPTL2, TLR8, TMEM255A, SLA, CD300A, SFRP1, VSIR, ARHGAP9, IRS1, PLA2G7, CHST11, DNASE1L3, OLR1, GNLY, CFD, FSCN1, MICB, FCGR3B, SLC31A2, NCF2, TOX2, CYLD, CPA3, TENT5A, CD48, TRIB2, OSM, DUSP1, TM6SF1, C3AR1, DMXL2, ISG15, CD300LF, MPEG1, C12orf57, C1QB, FGR, PARP9, CCL18, WIPF1, TFPI2, IFI44, CDKN2B, RCSD1, IDO1, GPR34, FCGR2C, CXCL2, TNFAIP6, PNMA1, ZEB2, TNFSF13B, CXCR4, ALOX5, IL7R, TPBG, TREM1, CRISPLD2, THEMIS2, TRIM22, BCL2A1, TPSB2, BCL6, APOL1, ARHGAP25, GZMK, PTGS2, ADGRE2, RGS18, MAP3K8, SERPINB2, WARS1, CIMAP1B, GREM1, CCN1, IRF1, PLAAT4, ENO2, SAMD9L, CCL4, BLVRA, IL1RN, DEPP1, MRC1, ITK, HLA-DRA, ZDHHC2, NCOR2, EVI2A, C16orf54, HLA-DMA, B3GALT5, UBE2L6, C1S, MS4A1, MZB1, PRKAR2B, DOCK10, IGSF6, ADAMTS1, TMEM140, PLXDC2, LY96, LCK, ANXA1, S100B, ADM, PLAAT3, IFI16, KCNK1, PRDM1, CD274, CD37, ARSJ, CCL2, CD69, TFEC, SGPP1, FCGR2B, C1R, LAPTM5, KCNS3, USP18, GPC6, TLR3, HCAR3, HLA-DMB, AQP9, C1QA, IGK, CD38, VNN2, LOX, AIM2, CCR5, SAMSN1, RNF19B, SPART, CLEC7A, ARHGDIB, RORA, DUSP4, GBP5, IL18, CD27, CP, APOL3, LRRK2, SGK1, IL15, KMO, GIMAP6, MMP12, PLK2, SIGLEC10, ATP6V1B2, CLEC5A, SP100, NFKBIA, HAVCR2, ITGAM, LSP1, ACP5, FAM107B, ADAMDEC1, CD52, NR4A2, SLFN5, CXCL6, MAFF, BIRC3, PDLIM7, TRAT1, TFPI, HLA-DQB1, NRP1, S100A9, SLC15A3, CRTAM, FPR3, IL10RA, CSF1R, ANXA10, MS4A6A, PROK2, TMEM45A, S100A8, ENPP2, MSN, MMP2, CYTIP, GZMH, GPX3, NIBAN1, CLEC4A, RASGRP1, FPR1, FBLN5, EVI2B, GFPT2, LPXN, GNB4, PIK3CG, ELL2, LEPROTL1, UCHL1, IL1B, CLEC4E, CORO1A, ARL4C, CCL8, CLIC2, LXN, VNN1, TNFAIP8, NKG7, SAMD9, ITGA4, CLEC2B, PDPN, CCR1

Column: pone.0264720.s003.xlsx-total-FBN1
Caption: LSS and HIS vs LIS were integrated to obtain the union of 1557 DEGs (**S2 Appendix**)  The list of the DEGs.(XLSX)  Click here for additional data file
Genes (1510): TSC22D3, TMEM9, TMEM8B, CYTIP, CDCA7, RFTN1, LIX1L, CAMK2N1, TMEM100, CTSK, CAB39L, SELL, TOP2A, SSPN, NOTCH3, MYCT1, SFRP2, RALY, CRISPLD2, DUSP18, TENT5A, MAP7D2, SAMD4A, IFIT1, DENND5A, STOM, CXCR4, VAV3, COL5A2, GNL3L, PAM, GZMH, INO80D, EPB41L4A, NFKBIA, FAM3D, PRICKLE1, ETS1, SCG2, MLLT11, PTGIS, RHOH, GEM, MX1, GINS1, ARFGEF2, SLC14A1, UBE2E2, BOC, IGSF6, DES, MUC20, LRCH2, EPB41L4B, SIRPA, LRRK2, CLIC4, IFIT3, SLC1A3, DSE, MMP7, PLCB1, IL1RN, CCR5, GPC1, SPART, BIRC5, PAICS, COL16A1, CRACD, STEAP4, TNFAIP8, TBC1D9, SULF2, SOAT1, FPR1, QPCT, CFH, CD52, FZD7, PTPN14, DNASE1L3, IRX2, CDX2, ARMCX2, TRAF3IP3, ADAMTS5, MS4A1, CENPH, CRIP1, ARHGDIB, DUSP5, RASSF5, MXRA5, PDLIM7, COL11A1, SLAMF7, PCMTD2, THBS4, GSN, FITM2, JADE3, ZBTB20, TRPS1, KLK10, CCL4, TGFB2, HMMR, B3GALT5, DHFR, AK4, FBLN2, AQP1, SPON1, RAC2, ANXA1, COL3A1, MEOX2, TSPAN4, VCAM1, FBLN5, GPR171, HSD17B6, ANXA5, CITED2, SNX18, ZNF703, RERG, PRKCH, DCLK1, TLE4, SCG5, NNMT, RUNX2, L1TD1, PDLIM3, SLA, PDZRN4, PSPH, CARD16, AIM2, FOXC1, VGLL3, EGR3, SIGLEC10, RGS2, MMRN1, FANCF, GPNMB, MICU3, CALCRL, MARCO, DUS4L, CAMSAP2, REN, DDR2, SCEL, H1-2, PMP22, ITGB2, DNAAF9, MX2, CD27, SELENOM, PNMA8A, FEZ1, TWSG1, ANOS1, LRP11, COL10A1, CASP1, JAK2, TPM2, STRBP, HLA-DPB1, PLXNC1, MYH10, SLC12A2, CFAP263, SGPP1, PLAT, CD2, CLEC7A, RORA, LRRC17, PRXL2A, ZNF532, FKBP7, DGAT2, LGALS1, ZNF304, GPR65, ARSJ, HYCC1, CERCAM, RAB27A, MMP12, MSN, HCAR3, PRXL2C, SYNM, FGR, MDFIC, PROS1, FKBP1B, ELAPOR1, CRYAB, FOXC2, C3orf80, FCGR2C, POFUT1, PTCH1, AZGP1, TLCD1, HES6, AVL9, SH3PXD2B, MYO10, IFI44L, GGH, EDNRA, CLDN1, PGM5, CD109, ADAM12, SLC20A1, CRACR2A, TMEM170B, CIMAP1B, NRK, FBLN1, SLC5A6, VIL1, TNFAIP6, CLDN23, PEA15, CAPS2, THEMIS2, TRIB3, GNLY, VWF, GBP2, ST6GALNAC5, FNBP1L, LPXN, LHFPL6, FOSL2, THBS1, ATP9A, CDC6, RCBTB2, SEMA3C, RNF19B, SLC66A3, PRKCI, PPP1R3D, LBH, HOOK3, TASP1, IYD, CRLS1, MAML2, RNASE6, GNG2, ZNF521, MFAP5, TNFSF4, CAV1, TTC7B, RASGRP1, MPRIP, GPX7, PPP1R3C, FBXO21, HSPH1, SFRP1, SLC38A6, ANGPTL2, SCD, GINS2, LRIF1, RGS18, PXDC1, PLCB4, GPR34, CAVIN1, AIFM3, EPHB2, PFKP, PANK1, APMAP, TNFSF13B, ATP6V1B2, MT1E, IGK, MS4A7, ADNP, DPYSL2, KIRREL1, GTF2IRD1, TMEM119, SPARC, MINDY2, MRAS, COL6A1, C1QA, MAF, LAMB2, MNDA, MRGPRF, PRKAR2B, TGFB1, ACSL1, ITPR1, PPP1R12B, KLHL23, NCOR2, APOE, PDE4D, LARGE2, LDB2, TRMT6, PGAP1, TNS1, ECM2, BHLHE40, CSGALNACT2, CD55, B3GALNT1, C1QTNF3, ABCA8, MS4A6A, SP100, COMP, CD8A, RFLNB, DUSP1, FLNA, CTPS2, XAF1, RAB8B, ISG20, ANKEF1, FGD6, THY1, MMP1, SERPINA1, P2RX7, LOXL2, IGDCC4, PABPC1L, DPT, SDR16C5, FCER1G, TUBB2A, QPRT, CXCL8, RBP4, AUTS2, SPHK1, SAMD9, TPX2, S100B, SYNPO2, MUC3B, RIGI, KLF9, PRICKLE2, GRM8, TSPAN2, WDR35, LAMC1, CLDN3, ASPHD2, CLIC2, GNPNAT1, NOX4, GRHL2, PPP1R18, ROBO1, TTI1, LAPTM5, GZMA, NTM, ACKR3, GBP3, USP18, TMEM209, TCEAL3, XYLT1, MOXD1, TIMP3, PRKG1, MAD2L1, FYN, APOL1, CNRIP1, GUCY1A1, ICAM1, HNF4A, CRIP2, IKBIP, PDZRN3, DOCK8, CALB1, FAP, CHSY3, GMFG, REPS2, MYB, ENTPD6, TSPYL5, GCNT3, TOX3, SERINC5, SFRP4, GPX2, SLFN5, PLK2, A1CF, MCUB, TCF4, DDC, CD93, ARMCX1, SPP1, MFAP4, WIPF1, POGLUT2, SRPX, HUNK, CD59, FAS, TOMM34, CPVL, TLR8, CCN2, ADGRE2, MFAP2, WBP1L, TCFL5, MYADM, SLC16A4, E2F8, MZB1, PRR15, MAP3K8, TMTC4, KCNE4, LAMA4, HECTD2, MXRA7, VNN2, STC1, SPINK1, ANXA10, CCL8, SERPINB2, FOXA2, CXCL2, TRPC1, VNN1, PTPRC, P2RY14, PDPN, PROK2, BCL2A1, CFI, CHSY1, EPDR1, MSR1, UBE2L6, PM20D2, YAE1, MITF, HSPB8, ADM, CPQ, CSRP1, WASF3, HEG1, GJA1, DPYSL3, FPR3, CXCL5, MAB21L2, EPHA3, FBXL16, DUOX2, DDIT4, IFI44, LIMCH1, SPAG16, SNORC, S100A9, SELE, HPSE, UBE2C, RGS1, TCF7, GALNT15, S100A8, FHL1, EFNA4, SLC25A33, DOCK2, SERPINF1, SNAI2, LRRC15, RCAN1, ZNF704, DPEP1, TGFB1I1, SGCE, KIF15, FAM169A, CREM, MAMDC2, ADGRG1, CCR1, AKAP12, SELENOP, LRRC2, MND1, FAM217B, PLA2G2A, SYNC, LRP4, ZNF573, SLC7A7, CD36, CADPS, HDGFL3, RPIA, CYSLTR1, AEBP1, ISM1, DAPK1, TMEM158, SMPX, EGR2, TP53RK, TLR2, MAP9, FAH, ATP2B4, NCF2, MPDZ, LAIR1, NUAK1, MAP7D1, CD163, KIZ, FREM2, PSMA7, POFUT4, BASP1, RNF144A, PTPRM, PRDM1, MRC1, WDR72, PER3, RBMS1, ELN, PFDN4, TOP1MT, PLSCR4, ANTXR2, SLIT2, EPB41L3, UPP1, CTHRC1, SRGAP2C, FXYD6, TFPI, DEFA5, OGFRL1, COL14A1, ISLR, SGCD, HCST, TNFAIP2, CCL13, CAVIN3, UBE2QL1, GPT2, NLRC5, PRAP1, GPX8, WDR77, NELFCD, MAFF, CLDN15, FAM114A1, SECTM1, DBN1, DCHS1, CMPK2, CYS1, PXDN, FZD1, ALOX5AP, NDN, MGP, SANBR, PFKFB3, TIMP1, MYO5A, COL4A2, H2AJ, PRKCB, C11orf96, PATJ, HAUS6, ITGBL1, MIMS2, SH3BP5, DUSP4, OSM, MCM8, PLPP3, RARRES1, ZNF331, RUNX1T1, EPYC, GBP4, MAP1B, SLX4IP, KLRB1, PROSER1, CD200, NLRC3, IGFBP5, LMO2, RAE1, ITPRIP, PLPPR4, DOK5, LOXL1, MT1X, PDGFRB, CPA3, CHN2, HTR2B, OSBPL1A, IL10RA, CXCL13, MEF2C, SLC52A3, PAN3, CD48, COLEC12, PRRX1, TCEAL7, GUCY1B1, LCK, LTBP1, GADD45B, PDK3, SCPEP1, RNF128, RSAD2, C1orf162, ID4, FAM13C, CD300A, DLC1, FBXO32, KBTBD7, PPP1R14C, PCDHB14, ISG15, KLRD1, CALHM2, OLFML3, SPC25, BCL11A, OSTM1, ADH1B, DHRS9, ANKRD6, HACD4, AMOTL1, C1orf54, ANO9, GPR143, P2RY13, EMCN, CYBRD1, PDE4B, OLR1, C8orf33, CCR7, GTF3A, FIBIN, RAMP1, MICB, SDC2, GPALPP1, ALDH5A1, TNFAIP3, PALMD, GBP1, ANXA6, FAM171B, KIF26B, RAI2, CAPG, SOCS3, LEPROTL1, PTPN7, LTBP3, HOXB2, TAGLN, LY75, MT2A, KCNN4, TMCC3, SERPING1, CHN1, DOK3, LMOD1, CPNE8, GPR183, TREM2, LAYN, PCOLCE, SPIRE2, JAM3, IL6ST, RGS10, MACC1, HOOK1, ECRG4, SLC2A10, FGFR1, REEP3, CPE, GNB4, FGL2, EVI2A, NEBL, C3, GLIS3, TGM2, ADIPOQ, HLA-DQB1, SCAP, NCKAP1L, HLA-DQA1, FGFR4, HIP1, SDHAF4, CHST15, PDZK1IP1, PLEKHG4, TGFBR1, CALHM6, C5orf46, ITGA11, TM6SF1, GALNT3, S1PR3, CFTR, PLPP4, GLT8D2, OSR2, ARL4C, PLEKHO1, VCAN, PIGT, IGFBP1, ZDHHC9, MMP9, CUL4A, PLAUR, TLR3, LYSMD2, HSPG2, IRS1, ZNF514, LMCD1, PBX3, SAMD9L, PLA2G7, KMO, VCL, DSN1, TWIST1, GNAI1, PGM2L1, PIK3CG, YPEL3, TYROBP, NAIP, RALGAPB, LAMA2, TSPAN6, TRIM69, RASSF10, COL4A1, GPM6B, CLMP, PDGFRL, LRATD1, VSIR, JAM2, GPR15LG, RIT1, CD86, GLCE, NPR3, CACNA2D1, NAP1L3, MATR3, PTGS2, PPM1H, LY96, ITGA5, LCP1, CDHR1, GJB2, RASSF2, RBM24, C5AR1, NMNAT3, IDO1, GIMAP4, NEXN, KLC1, WARS1, ADCY7, GREM1, FOXD1, PDE1A, PKD2, ARHGAP25, ITGAM, MT1G, FAM107B, C3AR1, COL5A1, HPDL, TMTC1, KHDRBS3, C1R, EOGT, MAOB, JCHAIN, MXRA8, EMILIN1, MAGI2, GPC6, S100A13, TGFB3, FMOD, DACT1, ADAMDEC1, ACSL6, CEMIP, CD14, COL1A2, KANK4, FILIP1L, MEIS1, CAP2, ETV4, CASK, HMCN1, C1QB, ITK, TFPI2, SLFN11, MATN3, INSM1, COPG2, RELL1, PTPN22, EML1, HOXA5, LAPTM4B, SLC11A2, CCL19, NKD2, TPSB2, FCGR2B, DNAH14, CHST11, PPP2R2C, BAG2, SELENBP1, KLHL5, GFPT2, KATNAL1, TSHZ3, CD37, PCDH7, ADAMTS2, WDR4, DNAJC6, PHTF2, MMP11, CYBB, NT5E, PLPP1, CD274, FCGR2A, DIXDC1, SERPINA3, LOX, NREP, PIGU, HOXC6, TMEM273, GUCY2C, PRLR, HLA-DRA, C12orf57, AKR1B1, PCSK5, DOCK10, ENTPD1, GMDS, ARHGAP29, BICC1, IGFBP2, IL18, GALNT6, CD24, SCARF2, ANTXR1, VIM, SCN7A, PLXDC2, APOD, FCGR3B, DPYD, CFL2, CFD, PLEK, LPAR1, KCNQ1, CCDC80, PTPRF, OGN, MYH11, FKBP14, QKI, SYNE1, RGCC, MACROD1, ACVR1B, HENMT1, LUM, SPOCK1, RABL6, HAVCR2, COMMD7, GNG11, POSTN, MT1HL1, CD74, LST1, IRAG1, CLEC4A, ESRP1, MT1M, AURKA, ELL2, CEP68, CNN1, DIO2, SFMBT2, ADA2, IL15, MPEG1, CCL18, CORO1A, PRMT3, TRABD2A, CPEB4, FERMT1, TUBB6, AKAP13, MYC, CPNE1, PPARG, TP53, OAS2, TRAT1, KCNS3, EVI2B, KANK2, NPY1R, CEP15, DEPDC7, SPARCL1, ACP5, NPHP3, GLIPR1, TUBA1A, IL22RA1, GASK1B, VANGL2, PLEKHB1, PLAAT4, GGTA1, ACTA2, MCEMP1, GJC1, SERPINE1, PMEPA1, NID1, RRBP1, HCLS1, CDH1, LAT2, TMEM255A, PLXND1, ID1, CD3D, SLC2A12, CD300LF, TFEC, TMEM97, ITGA1, C1S, PDGFC, RNF43, TIE1, ACSF2, LNX2, C1QC, ITGA4, PPP1R14A, BCL6, OLFML2B, CXCL6, CILP, TPST1, PLAAT3, COX7A1, TRIM2, PTAFR, TBCEL, HLA-DMA, AHNAK, RFC3, APCDD1, IL7R, LAMP5, APBB1IP, COL15A1, MMP19, AP1S1, CXCL9, IFI16, PLA1A, IRAK2, SOX7, PDLIM2, CD38, HSD11B1, F2R, CCN4, RAI14, CEACAM5, FERMT2, DMXL2, ADAMTS12, MMP2, MKKS, ITM2A, SOWAHA, MN1, SERPINB9, ZMYND8, LSP1, GIMAP8, VSIG4, IGF2BP2, GPX3, MXD1, SH3YL1, RCN3, RAB23, MYOF, FGGY, CD1D, PEG3, LCP2, HOPX, ZNF462, CD53, FGD5, HCK, SLC24A3, BCHE, CHST3, TRIM6, FOXO1, IRAK1BP1, GSDME, RDX, FAR2, SRPK1, DKK2, RBL1, GPR137B, SASH3, GZMK, ARSL, JCAD, FGF7, TIMP2, FN1, MYLK, CRTAM, CSF2RB, GLIPR2, NIBAN1, CP, PROX1, TMEM47, KCTD9, SLC39A4, BMPR1B, LXN, CD248, SYNDIG1, FRMD6, GXYLT2, MRC2, SYNE4, FABP4, EMP1, FSCN1, VAPB, CSRP2, KLF12, COL9A3, ACOT8, PLAU, NOL4L, NID2, HILPDA, BST2, ZSCAN18, SLC31A2, PKDCC, HLTF, TRIP13, CHMP4B, RASA3, PTX3, ITGAV, CTSE, SLC3A1, BGN, SGK1, BNIP2, TYRP1, HMGCS2, IGFBP3, NKG7, CNTN4, CLEC11A, F13A1, MLF1, SGMS2, KBTBD6, STK31, RALGAPA2, CYP4X1, VIP, CHGB, PFKFB2, GOLGA8A, TCF21, ZNRF3, MAFB, ZEB2, COL8A1, UST, MYL9, SH3PXD2A, CDK14, ELK3, C7, ATXN1, CDK1, RBCK1, ESF1, ENO2, CCDC88A, HSDL2, DACH1, TRIM22, CXCL1, PITX2, S100A4, ADGRL2, SLC44A3, CLGN, NR3C1, OMD, AKT3, WNT11, TNC, RASSF4, CLEC5A, NRP1, MCTP1, HTRA1, ERRFI1, EDIL3, NOS2, CCL2, SLC15A3, SLAMF8, APOL3, COL12A1, BEX4, OSMR, IL1R1, ARHGAP9, NANP, DCN, CTTNBP2, ALDH1A3, SUGCT, SESN1, HTRA3, RAB40B, CYTH3, ADGRA2, LTBP2, KLF2, CD69, BHLHE41, AGTR1, MEP1A, NRN1, CALD1, IL6, COBLL1, SACS, PRSS8, LRRC34, PLAGL2, P3H1, RASGRP3, VEGFC, OTULINL, GIPC2, ARHGEF6, IDS, TFCP2L1, PDGFRA, LZTS3, CDKN2B, COL6A3, RTL8C, RSPO3, PCDHB16, HHIP, DKK3, TUSC3, UGT8, GAS2, ST3GAL6, SMIM3, AMIGO2, SLC2A3, EVA1C, ZBTB4, ABHD12, KCNK1, G0S2, EFEMP2, NOX1, CLEC4E, CXCL10, DOCK4, RAB22A, CTSV, ACTG2, WFS1, ACKR1, BNIP3, ATP10B, NAT2, TAF4, BLVRA, C1orf53, CKMT2, TREM1, BIRC3, LATS2, SCRG1, SLC43A3, SULF1, ROCK2, ARID3A, CYLD, CHI3L1, FNDC1, SLC39A8, BCAT1, CLC, IRF1, PARP9, DEPDC1B, FLI1, AXIN2, NEK3, ALOX5, FABP6, GBP5, MT1H, THBD, MEST, CMTM3, DEFA6, NKD1, CYGB, MMP13, RRM2, SNTB1, TPSAB1, CDC42EP3, SMAD9, IFIT2, CLU, IL20RA, SYNPO, STON1, SCAI, CSGALNACT1, ABI3BP, TPBG, ZDHHC2, ELAVL2, PRKAR2A, RNLS, MAGEH1, MT1F, JAZF1, EFEMP1, SHISA2, CAV2, CXADR, HLA-DMB, PIR, CRISPLD1, PLN, TOX2, DST, C16orf54, TTPAL, KCNE3, BNC2, MMP3, PNMA1, CLIP4, IL17RD, ABAT, FRY, NEK5, AHCY, PRELID3B, SHANK2, RCAN2, TRIB2, AIF1, TMEM140, PRKDC, PPP1R14D, GULP1, CCL5, PIK3AP1, SMARCA1, APOC1, KCTD15, GPRASP1, LRRC32, AQP9, AOC3, ALYREF, C14orf132, CCL20, ADAMTS1, CSF1R, MEIS2, ENPP2, FYB1, CEL, ADIRF, COL6A2, RLN2, ERGIC3, NFE2L3, GPSM2, FSTL1, FAM20C, COL18A1, SLC2A1, CHRDL1, TMEM150C, DNAJB4, FABP1, GPR160, ENPP3, IL1B, EMP3, SHROOM4, TYMP, DCBLD2, IGFBP4, EDN3, KRT23, PHLDB2, HS3ST3A1, HLA-DPA1, RUBCNL, GOLGA8N, RCN1, CDH5, THBS2, ATP10A, HSPB1, EVL, TLR1, A2M, AXL, AHNAK2, SGTB, RARRES2, PALLD, WWTR1, SAMSN1, CENPU, ADGRL4, ANPEP, METRNL, SYBU, NR1I2, ULBP2, IGFBP6, INHBA, WNK4, SEMA5A, GAS1, MYRIP, CD84, CTSL, SERPINB5, PLCL2, ZCCHC24, CCN1, ADGRF5, AOC1, AGBL5, APOBEC3G, KCTD12, PCDH17, RCSD1, GLIS2, PUS7, PECAM1, UCHL1, RAB31, ASPN, RASSF8, EPB41L5, SYT7, LCN2, RBPMS, DEPP1, SERPINH1, GATAD1, ACKR4, ZEB1, GIMAP7, DACT3, ZFPM2, CDH11, FBXL7, KCNMA1, AGMAT, SRGN, CLEC2B, IGFL2, FAM3B, ABCA1, CHL1, ASCL2, NR4A2, PRKD1, GIMAP6, ZNF423, BMP7, TMEM45A, PNMA2, LPL, CYP1B1, IFT74, CDH17, OLFML1
